Paper: PMC7889713
Source: Rummagene, which extracts columns of genes from supplementary tables. Genes are given as human symbols even where the study used another organism, and not in the table's order.

Column: 12864_2021_7433_MOESM1_ESM.docx-1-Name
Caption: SARS-CoV-2 showed high infection activity, while the control samples showed no infection activity (Fig. **S1**)  Additional file 1: Fig. S1. Leave-one-out-cross-validation scatter plot showing SARS-CoV-2 infection activity in the training cell line samples. Fig. S2. The key (top-scoring) 16 bio-functions in four series of data infected with SARS-CoV-2 were obtained through Ingenuity Pathway Analysis (IPA). Fig. S3. Uniform Manifold Approximation and Projection (UMAP) plot of cells from bronchoalveolar lavage fluid cells (n=12) show distinct clusters predominantly determined by cell type. Fig. S4. Expression of signature genes in basal cells from patient groups. Fig. S5. Expression of signature genes in dendritic cells from patient groups. Fig. S6. Expression of signature genes in macrophages from patient groups. Fig. S7. Expression of signature genes in naïve CD4+ T cells from patient groups. Fig. S8. Expression of signature genes in natural killer cells from patient groups. Fig. S9. Expression of signature genes in plasma cells from patient groups. Fig. S10. Expression of signature genes in T cells from patient groups. Fig. S11. Connectivity Scores (CSs) for Genetic perturbations with the 25-gene SARS-CoV-2 Infection Signature. Fig. S12. Data processing steps used in SARS-CoV-2 gene expression signature generation, testing and validation in various datasets. Table S1. Cell markers used to identify cell types in single-cell RNA-Sequencing dataset GSE145926. Table S2. Selected Connectivity Score (CS) with the 25-gene SARS-CoV-2 infection signature from the ConnectivityMap (CMAP) database. Table S3. Description of the samples from GSE147507 used for SARS-CoV-2 signature generation and internal validation. Table S4. Description of the external validation human datasets used for SARS-CoV-2 signature
Genes (280): ABCA1, ABHD2, ACAT1, ACBD3, ACD, ADA, ADSS2, AK2, AKR1C3, ALDH7A1, ANXA5, ARG1, ATF4, ATP11B, ATP5F1D, ATP6V1F, BAMBI, BAZ1B, BCL10, BCL7B, BIRC5, BTG1, CARD10, CARD9, CARMIL1, CCDC86, CCND2, CD19, CD24, CD40, CD83, CD99, CDA, CDC25A, CDK4, CDO1, CEBPG, CHAC1, CLCN3, CLTB, CMPK1, CNOT3, COPA, COPB2, COX5B, CRADD, CREB3L2, CSNK2A1, CTRB2, CXCL2, CXCL8, CYB5A, DAP, DDB2, DERA, DFFB, DLG5, DPYD, DUSP28, E2F3, E2F4, EAPP, EHMT2, EIF2AK1, EIF2S2, ENDOG, EPB41L4B, ERCC1, EWSR1, F11, F3, FADD, FAH, FAM3C, FASLG, FCGR2A, FKBP14, GABPB1, GALNT1, GFPT1, GMNN, GNB5, GPR137, GPR31, GPR65, GPX4, GRWD1, GSR, GTF2B, H2BC21, HADHA, HDAC5, HDGFL3, HLA-DRB3, HOOK2, HOXA5, HSD17B7, HSP90AB1, HSP90B1, HSPA5, HTRA1, HYAL1, HYOU1, IFNB1, IFNG, IFNGR1, IGF2R, IL13RA1, IL20, IRAK1, IRAK2, IRAK4, ITSN1, KIF20A, KIF2C, KLF5, KSR2, LAMTOR3, LPAR1, LPAR2, LSM5, LSM6, LSS, LTA4H, LTBR, LYN, MAGEB6, MALT1, MAP2K6, MAP3K14, MB, MDH2, MED15, MEGF9, METRN, MGAT1, MICALL1, MMP14, MPL, MPZL1, MRPS2, NAB2, NCAPD2, NDUFB6, NDUFB7, NDUFS6, NDUFV1, NF2, NFE2L2, NFIC, NFKBIA, NFKBIL1, NR2F6, NSDHL, NT5E, NUP62, NXF1, ORMDL3, OXCT1, P2RY2, PAFAH1B3, PAK4, PANK2, PCCB, PCGF3, PDLIM1, PEPD, PER2, PHACTR1, PHB1, PHB2, PHKB, PIM1, PLPP3, PMM2, PNKP, POU5F1, PPP1R14B, PPP2R5B, PPP4C, PRDM1, PREB, PRPF4, PRR15L, PTGR1, PUF60, RAB11FIP2, RAB4A, RAMP1, RAP1GDS1, RBBP4, RBM15B, RBPJ, RELB, RFC1, RIPK2, RPIA, RPL7, RPS27A, RPS6KA2, RPS6KA4, RPS6KL1, RPS9, RRM2, RUVBL1, RYBP, RYK, SCAP, SEC14L1, SHB, SLC22A5, SLC25A14, SLC25A4, SLC25A46, SLC2A1, SLC37A4, SMNDC1, SNRPD1, SNX13, SNX7, SOAT1, SOCS2, SOX2, SPDEF, SPEN, SPRED2, SQSTM1, SRM, SRPRB, SRSF3, ST13, STAT1, STK11, STK38L, SYNE2, SYPL1, TAF15, TANK, TBK1, TBX2, TCF12, TDRD3, TFG, TIRAP, TNFRSF10A, TNFRSF10B, TNFRSF1A, TNKS2, TOLLIP, TP53, TRAF1, TRAF2, TRAF3, TRIP10, TSHZ3, TSPAN4, TTC3, TTK, TUBB3, TYK2, UBA52, UBE2C, UBE3C, UBL5, UGCG, USP20, USP47, VIPR1, VPS28, WHR1, WNT10B, WNT7B, XBP1, XPNPEP1, XPO7, ZNF331, ZNF589, ZNF74, ZNF768, ZNHIT3

Column: 12864_2021_Article_7433.nxml--Gene_Symbol
Caption: To develop a gene expression signature representative of COVID-**1**  25-gene SARS-CoV-2 infection signature. The 25-gene SARS-CoV-2 infection signature listing the genes with positive and negative weights indicating upregulated and downregulated expression, respectively. Twelve genes are upregulated and 13 genes are downregulated in the SARS-CoV-2 infection compared to control samples in the signatureIL1ACXCL2TNFAIP3MAFFPPP1R15ANFKBIAPTX3CXCL3CCL20IFIT2ARRDC3EREGARSEMAP2K6DHCR7UCP2SLC25A10VIL1MCM5DHCR24SLC9A3R1PFN1TPPP3DEGS2RAB26
Genes (25): ARRDC3, ARSL, CCL20, CXCL2, CXCL3, DEGS2, DHCR24, DHCR7, EREG, IFIT2, IL1A, MAFF, MAP2K6, MCM5, NFKBIA, NHERF1, PFN1, PPP1R15A, PTX3, RAB26, SLC25A10, TNFAIP3, TPPP3, UCP2, VIL1
